Paper: PMC12480577 (part 7 of 7)
Gene lists read by software from the paper's tables and supplementary files (Rummagene). Names were converted to human gene symbols, whatever the organism studied; row order is not kept.

Column: 41598_2025_18678_MOESM6_ESM.xlsx-Main-_4A-Unnamed_19
Genes (56): NOTCH1, EPAS1, CNTRL, DICER1, SAT1, HAS2, JUP, BCAM, DHCR7, FUT1, CCDC134, LARGE1, CEMIP2, JMJD6, NDP, PTN, PAK4, SLC31A1, STAT1, SHB, EMILIN1, COL5A1, SLC2A10, SEMA5A, PAXIP1, VEGFB, ISM1, CFLAR, ADAMTS6, SMAD7, TIE1, BAK1, HSPG2, LAMA1, ANTXR1, RAPGEF2, GPC3, ARID1A, FLT4, SRPX2, NFATC4, RAMP1, PTPRJ, ALDH1A2, HMOX1, VHL, COL4A1, ITGB2, OSR1, EFNA1, HOXA5, ENPP1, CARD10, COL4A2, TMEM201, MMRN2

Column: 41598_2025_18678_MOESM6_ESM.xlsx-Main-_4A-Unnamed_20
Genes (1034): ZNF586, EXOC3L1, ABHD8, NUDCD1, SNRNP48, TMEM132A, FAM174B, TIMP3, MVD, MMP24OS, ZNF560, POSTN, GPAA1, SSU72, ACOT2, SYNJ2, IL18BP, YBX1, CWF19L1, RPL4, SLAIN1, FAHD2B, DAPK1, PLCG2, THAP8, EPB41, TPP1, IRF6, SH3BP4, PUS7, B3GALT4, FLRT2, LRTOMT, SQLE, TESMIN, RPS6KA5, ZNF599, GLDN, CYP27C1, COPA, PLAAT1, MYCL, PACSIN3, GTF3A, NATD1, AP2A1, CFAP68, GNL3L, STK16, ASGR1, B2M, SPIN2A, BRI3, IGSF10, ACYP2, OTUD6B, GAS2, RALA, GCNT4, GALNT12, IL17RE, CA12, C18orf32, FGFBP3, GALNT11, METTL23, SCLT1, SEMA4B, UBAP2, ZER1, CAMK2N1, TARBP1, MYBPH, MYOZ2, DCAF16, ZSCAN21, SHROOM2, ZNF852, MT-ND4L, MAGIX, P2RX5, NET1, ABHD6, ISL2, H2BC12, PPP1R36, PCDHB7, AFDN, SRSF3, AMACR, RILP, LRFN3, DALRD3, SRRM1, RETSAT, CCDC85B, CCDC18, ZNF524, VWF, GFRA2, CCNDBP1, TNFRSF10C, PTPRR, GBP5, NXF1, DDX51, RNLS, PABPC1, IDNK, TTC29, CTDSP1, PDCD4, CCDC106, CXCL2, ZBTB22, SLC25A6, TRPC4, LYAR, U2AF1, GLUD1, ARHGAP29, LZTS1, MTMR7, RAB7B, COPS7A, MVB12A, SH3TC1, SYNGR1, SELPLG, ZNF587B, CLDN7, ELK1, RBBP6, COL12A1, FKBP8, LARP4, ZNF442, SPACA9, MGAT4A, FBXL19, SPAG8, PURG, FLNB, SRRT, IFI27L2, ARMCX4, CFAP410, ADSS2, CLIP3, C1orf56, ZBTB39, SLC19A2, DHCR24, PRKAG1, FBXL2, SCRN2, NR1I3, MDGA1, SERPINI1, ABHD13, FCSK, PPP2R5A, CC2D2A, RPSA2, MAPKAPK3, SGCG, HOXD1, TBC1D22B, MATN2, TSPAN2, CDYL2, SMARCD2, NOS1AP, AAK1, HNRNPD, P4HA1, C1orf198, C16orf46, SELENOM, TBCD, CCDC142, STRADB, ERGIC1, RPS9, KMT2B, SF3A2, DPH5, OLAH, CEP135, RPLP1, MLXIP, LDHD, TRIM46, PXYLP1, PCDHGB3, FAAP20, BEX5, KBTBD3, BBS10, MARCHF2, IDS, PCDHB2, ARHGEF28, MGAT2, TBC1D16, DNAJA4, AHDC1, TMEM123, SRD5A1, MYRIP, BEND7, MED10, ZNF671, CRY1, SMIM10, OCEL1, SPRED3, TBC1D8B, ALAD, ABHD5, CYB5A, MPG, VTI1B, BRD3OS, COL9A3, CTSD, IFITM2, ACTR1B, SNTA1, HUNK, IL15RA, RRP1, IDI1, MARK1, SREBF1, PRR7, SPTLC3, KCNK6, ZNF521, KIF3B, ANKRD52, KLC3, RPS17, CAMKMT, PEDS1, MPV17, ETFBKMT, ZBTB18, GNAT2, OCLN, CGNL1, ARID3B, SLC5A6, C4orf36, PODNL1, IQSEC2, SLC2A4RG, SLC12A7, RAPGEF4, CEP76, CPPED1, STAG3, CCL28, ACIN1, USP1, SLC48A1, MTHFD2, PAXBP1, SEZ6L2, INA, RNF180, THG1L, PDE7B, HSD17B11, EMP3, SNAPC1, DGCR8, ARL17A, OLFM1, RSPH4A, CRTAC1, GABPB1, SFT2D2, MNMIP1, SUN2, ARMCX1, GBP4, GGACT, ITIH5, RFC4, FADS2, ARL2, DDI2, C19orf73, MUC1, TSTD1, SOWAHC, NECAB3, CAMK2A, U2AF2, TCFL5, HOXB6, IDH1, CPXM1, FADS1, LRRC32, INF2, PLCE1, TRAPPC9, IFI6, SMIM20, RPL13A, PDZD2, SMDT1, EEF2, RPS14, CASZ1, H2BC11, CTPS1, OPN3, NOVA2, LIMD1, SLTM, RFTN2, DRAXIN, CAMSAP1, PLEKHO1, ATP6V1C2, RNPEPL1, ZNF117, STX3, GPR19, LBH, HYOU1, HDAC11, CD55, RPL18A, TRNP1, NCOA5, ALDH9A1, HOXB4, SLC35F5, TNFRSF25, PSPH, NFYA, RMDN1, GHR, H2AC11, BACE1, SPATA6, HCN2, ZNF141, RSU1, CCND1, NTAN1, CREBZF, DDX17, SOX15, MCRIP2, RADX, CRTAP, TMEM219, NUDT7, AGRN, MAFB, CARD14, FGF14, DGKE, FUBP1, GABRB3, XNDC1N, SLC16A2, FNBP4, MXRA5, UROS, LRWD1, GDF3, PLS3, SERPINA3, DGCR6L, PLSCR1, RNASET2, NEFL, RASAL3, ASAP3, NME3, CXCL3, CD4, ZNF429, RNFT2, PHLDB3, CEP89, CBLN3, SCARA3, FBXO16, EIF4B, GIMAP7, INPP4B, SHISA4, GPC2, PIM3, ECE1, MAP3K11, NEURL1, DBI, PGM1, GIMAP4, RPS18, FASN, PCDH17, ABHD15, GDF11, PRTG, DOK5, MMP11, GPR157, TMEM170B, KATNAL2, PABPN1, KCTD18, NOL9, FMO4, SH2D3C, TMEM102, EXOC4, CKMT2, VSIG10L, EIF3J, DNPH1, BCL7A, IFT70B, KNDC1, NACAD, RPL37A, RAB39B, NEK11, FOXP4, GLIS2, LRRIQ1, ZNF512B, STX11, PROSER1, CD63, DEK, C15orf61, CYB5R2, TMEM45A, DRAM2, ALDH4A1, PKN3, SERINC2, ZNF581, FBXO36, CTSL, YTHDC2, STS, TRIB1, ARHGAP31, RELT, SYN2, ZNF233, ABAT, PRRC2C, PHC2, RAB40B, LIMS2, ASTN2, MYORG, DTWD1, PON2, PLD1, TMOD2, ZNF17, MSMO1, CRPPA, IGFBP3, BCAS1, SPRY4, SACK1G, ANKRD6, KCNC3, DNAJC2, RIGI, FAM227B, BTN2A1, PLAGL2, GNB3, GMEB1, FOXP1, GRIK5, TOB1, SLC17A5, ZNF318, HSD17B4, SLC4A5, SPATA20, BBS9, FYB1, ST6GALNAC3, RPL12, GPR161, TMEM223, RPL7L1, CAPN5, C1orf53, PHLPP1, SPSB1, PDZD7, CBX2, KNOP1, GAN, ANXA4, ENTREP3, ENDOV, MRAS, ABLIM1, H1-2, PLAAT3, ASXL3, NRF1, CEP43, SCML2, KDM6B, H2BC5, SARDH, OGN, NRIP1, SNX18, NR5A2, CPNE8, BCAT1, OLFML1, MORC4, AREG, LURAP1, MSR1, RIPOR2, SCFD2, PRKRIP1, BATF2, OAS2, SOCS5, PABPC3, CCDC150, NMRK1, AKAP17A, INPP5D, FAM131B, CCDC85C, RPS2, RELL1, USF2, PRKAG2, ZNF543, WDR54, FBXW5, H2AJ, LRP3, SLC29A4, LRRC8A, SULF2, TLCD1, TMEM143, TRAF3IP2, NFATC2, ESAM, DISP2, BTG3, ROPN1L, ECI1, SLC25A23, RNF122, ADCY1, LRMDA, TFAP2A, F11R, ZNF48, C8orf82, APOBEC3C, PGM2L1, COQ8B, HES4, STEEP1, ADCY4, CDH11, LUC7L, COA5, PVRIG, EIF4E3, MSX2, TM7SF2, SCD, ADH5, CST6, ZNF785, RUSF1, TXNIP, NUP58, SIDT2, KLHL18, NXPE3, CCDC86, MVP, ADORA2B, AGPAT1, C11orf65, CCDC157, CEP170, TTF2, DPM3, HPD, HYAL2, TOMM7, TOE1, CCDC183, SLCO2A1, DUSP28, CEP85, LRFN1, AUTS2, CYSTM1, LIN7B, GPR153, FN3K, MORN4, PCDHGA1, ASPHD1, HNRNPH3, YRDC, TSPAN31, SFPQ, ASB13, PGBD1, TNFRSF10A, BAG3, LNP1, SELENBP1, NSUN2, HOXD9, PHF10, CMC4, NSD2, CTDNEP1, H2AC19, MINDY2, TBC1D4, SURF1, RPS20, NME1-NME2, TCERG1, SEC16B, ZC2HC1C, SAFB2, GAS2L3, C22orf23, ZNF207, GDE1, DRC11, MAST4, MAFF, HSF4, CCNB1IP1, IL4R, EZR, UFSP1, HMGCS1, TRIL, TNFRSF1B, CHURC1, ANXA6, IQGAP3, KLF13, LPIN1, SPG21, RHNO1, OLFML3, ZNF614, FXYD1, FLI1, SPAG1, MYO1F, RRP1B, CHMP3, WDR4, ZNF469, BPHL, FAM91A1, MAGOH, FAM81A, TMEM266, RIMKLB, HS1BP3, ZMYND12, NSMF, RPSA, PCYT2, PABPC4, PLEKHG5, ARHGEF19, RAB31, ABHD2, KDM1A, ZC3H12B, COX7A1, PCDHA7, CADM4, STK17A, SSTR1, RPL35, BAIAP2, ZNF587, ZNF563, DDX3X, FSTL1, PLAUR, ARHGEF10L, ADD3, CDKN2D, RPS12, ST3GAL3, ABCB1, APEH, MID1, SPSB2, MROH6, PI4KA, AKR7A2, FAM171A2, MEGF6, FAM174C, GLB1L2, RABGAP1L, SRSF7, RPS19, FZD9, CCDC92, PLBD1, HYKK, NPL, CYTH1, CFAP263, DNAJC13, ZNF552, PSME4, MPC1, ZNF106, COL17A1, GIMAP6, TNFSF9, LRRC37A, MAFK, CHN1, IQCB1, REEP6, RNF44, MTUS2, TMEM54, TEX264, LCOR, CRELD1, YBEY, TDRD10, RTN4RL1, MET, H4C14, CUL9, ZBED4, NR4A2, SLC25A43, POLR3GL, HS3ST2, PACS2, PITX1, CALML4, AKAP8, PTBP1, CASP3, GUK1, YWHAG, NINJ2, ARHGEF40, HTR2A, CREG1, IL32, NUDT22, HADHA, SP9, GOLM1, CMIP, FBXO45, CD99L2, LSG1, TACSTD2, STMN3, TMCC3, SOX9, PCDHGC5, FUS, ANKRD9, LRP1B, SHROOM4, SEMA6B, ANKMY1, SDHAF3, CHPT1, FGFRL1, CMTM1, PRR19, TRAF2, CCNG1, PCSK1N, NUP43, ZNF326, CD81, LRRC7, HIBADH, PHYH, BBOF1, SAMD4B, ABI3BP, HMGCR, SLBP, SCPEP1, ZNF773, FAT1, UBE2D4, TPT1, PALM, RPLP0, TUBE1, DPH7, HCST, RBM24, CIB2, CDH4, CLSTN3, DUSP19, PDLIM4, TXNRD3, ICOSLG, RARRES1, CFAP54, FDFT1, FBXL15, BTN3A3, PTCH2, CENPS, AACS, ARRDC4, WASHC5, SNRK, GAR1, KAZN, ACOT4, CATSPER1, LACTB2, CYP1A1, SLC39A10, MARCKSL1, TRMU, PHTF2, VXN, MSH2, TCEAL1, CSTF2, FBXL17, LTBP2, SYNGR3, PCDH1, STAT4, SFT2D1, SPIN2B, LSS, RASL12, SIPA1L1, HBA2, MMAB, NEFH, TCTN1, SULT1C4, SNX21, ZNF121, CCDC89, ASPM, SEC14L2, CTDSP2, PTPN3, ZNF778, DIPK2B, ARHGEF15, ZNF32, RBM28, GNPTG, ATP8B4, ZNF684, RPS4X, RRP7A, OTUD3, BTBD19, SELENOW, PLBD2, TEAD4, FAM24B, DPP7, CCDC91, PIP4P2, GPC1, FDPS, SALL2, FAM111A, SHTN1, PIGA, ZNF782, TNFAIP6, GPRC5B, DHX34, ZDHHC21, UPF3B, UAP1, PDE4A, SH3RF2, MCEE, SANBR, NFKBIB, DFFA, ZSCAN2, FGF16, SEL1L3, PLAT, TMPRSS2, MARCKS, ST6GALNAC5, ECH1, SIRT4, OXLD1, OGDH, PTCD2, TEAD1, ZDHHC4, PPAT, HNRNPU, RPL30, CHML, TNFSF13B, AKT2, B4GALT2, EPB41L4A, CERS1, EHBP1L1, SLC6A17, SAFB, VPS51, TMEM51, EXOC2, ORC2, CAPS2, HYLS1, DNMT3A, TAF10, SLC66A3, TPGS1, INSIG1, GAREM1, DGCR6, PEPD, PLEKHA7, PLPP2, SLC25A1, PPFIA3, PEX6, GNG10, CARD8, CCDC80, RAB23, DOK1, KLHL41, ABHD14A, C17orf107, PTH1R, CNNM2, POFUT4, FRRS1, GPC4, H4C15, NBEAL1, AFAP1, LOC102723996, NFKBIZ, DIPK1B, DFFB, H2AC18, ZNF792, SYCE1L, NR1H3, HOXB8, PGRMC1, PGAP3, ADAMTS15, PITPNM3, RPGR, ARMC9, NCKAP5, GAPDHS, MROH8, H2BC4, EXTL1, TMEM150A, DMTN, TLNRD1, AFF1, PSPC1, ILKAP, DES, MALL, FGD5, DDX52, C2CD2L, ACVR2A, AKAP3, TMEM191B, ABCC1, HCFC1R1, TCEAL3, RPL13, BBLN, A4GALT, ACAT2, EBF2, CYP51A1, UIMC1, ACBD7, PRXL2C, AFG2A, KYAT1

Column: 41598_2025_18678_MOESM6_ESM.xlsx-Main-_4A_heatmap-Unnamed_1
Genes (54): FAP, ACE, SMAD7, ADAMTS9, NDP, PIK3R3, LOX, EPOR, HOXA5, TSPAN18, CARD10, TEAD2, ADAMTS6, GPER1, EFNA1, ANTXR1, EMILIN1, SMAD1, SLC2A10, GADD45A, ALDH1A2, HOXA1, ANGPT2, MMRN2, GAB1, HSPB1, KDR, CCBE1, COL4A1, FBLN5, CD40, SEMA5A, SPI1, PDCL3, COL4A2, PGF, LAMA4, CFH, MYLK, EMP2, ISM1, ARHGAP24, FUT1, THBS1, NFATC4, CXCL12, NOTCH1, MINAR1, HHIPL1, TBX3, COL1A2, ENPP1, SEMA3C, VEGFB

Column: 41598_2025_18678_MOESM6_ESM.xlsx-Main-_5A_and_5B-Unnamed_1
Genes (124): DLL4, DTX3L, BMP2K, RITA1, GALNT11, TSPAN15, CD46, ARRDC1, GMDS, IFT74, JAG2, CDKN1B, HERC2, SPEN, MMP14, DTX3, ACVRL1, ADAM17, MAML2, GATA2, KRT19, PSENEN, CTBP1, MFNG, PSEN2, FOXC2, SLC35C1, KCTD10, SNAI2, NOTCH3, NOTCH1, NKAP, ROBO1, PERP, MIB2, SEL1L, HIF1AN, LLGL1, MAML3, MECP2, NCSTN, BEND6, SYNJ2BP, TGFB2, PSEN1, CCDC85C, IFT172, BCL6, SNAI1, AAK1, EPN1, CCNC, CBFA2T2, DTX2, ARRB1, NRARP, NOTCH2, CCN3, SREBF2, DICER1, PRAG1, CHAC1, SORBS2, SUSD5, RBPJ, POSTN, RMP64, GOT1, METTL3, FAT4, PDCD10, LRRK2, APH1A, MIB1, JAG1, CC2D1A, YTHDF2, ADAM10, LLGL2, TSPAN14, RECK, NEURL1B, NFKBIA, BMP2, IFT88, S1PR3, AKT1S1, RCAN2, MAML1, RPS19, TSPAN5, IL6ST, GDPD5, ZMIZ1, NLE1, POGLUT1, HHEX, ANXA4, RBM15, RFNG, TCIM, HES1, ZBTB7A, TGFB1, EPN2, POFUT1, APP, SOX9, TGFBR2, FBXW7, CDK6, EGFL7, SLC35H1, ITGB1BP1, FOXC1, APH1B, STAT3, LFNG, TBX2, WDR12, KIT, CC2D1B, YAP1, SRC

Column: 41598_2025_18678_MOESM6_ESM.xlsx-Main-_6A-Unnamed_0
Genes (209): DONSON, MASTL, KNL1, TAOK3, RBM38, SMC4, CLTCL1, KIF23, EXOC6, WDHD1, KIF14, CLSPN, ECT2, UBE2S, PRKCA, TUBB6, EXOC2, WDR62, MUC1, PLK2, UBE2C, GPSM2, PKMYT1, AURKA, TUBA1B, DTL, CCNE1, NEK9, CENPW, EXOC4, PBX1, KIF15, CASP2, NUMA1, CENPK, SPTBN1, TUBGCP6, TIPIN, PCNA, FBXL15, ATM, STMN1, SMC2, NOP53, EPS8, CCNJL, BCL2, KIF20A, NEK6, AURKB, MDC1, NCAPD2, EDNRA, NCAPG2, NCAPD3, DNA2, EME1, GTSE1, MYBL2, CDC20, CDC25A, CDC45, TK1, IER3, RACGAP1, XPC, MAP9, KIF18B, GINS1, CKS2, CDK2, FIRRM, TUBB4B, TUBB, TUBB2A, MELK, CDK1, PSRC1, NCAPG, HASPIN, NUF2, KNSTRN, DYNLT1, SNX18, CDC14B, CDKN3, GINS3, BIRC5, KIF18A, MCM3, BCAT1, CDCA5, NCAPH, KLHDC8B, KIF3B, TPX2, TTK, CDC7, DBF4, IQGAP3, CCNG1, BUB1B, CCNE2, CENPE, TAF10, BRCA1, SPC24, INSC, KIF22, TUBD1, E2F8, PBK, SPICE1, SKA2, TUBB3, CENPI, SPDL1, TUBA1C, RAD51, PRC1, NOLC1, CDC25C, KIF11, TOPBP1, LIG1, PRICKLE1, CCNB2, ZWINT, TUBB2B, PINX1, SETDB2, BCCIP, NEK2, CEP55, LIPA, LPIN1, MCM2, BRCA2, CKS1B, FOXM1, BUB1, RAD50, FAM110A, UHRF1, CTDNEP1, MCM4, TRIP13, ZNRD2, TUBG1, NEK11, CCND2, KNTC1, CCNJ, DYNC1H1, CCDC57, E2F7, UIMC1, ESPL1, PLK1, CENPA, AKAP8, CCNB1, NDC80, CENPF, GEM, BLM, IQGAP1, CDCA8, SPAG5, KIF2C, MSH2, KIF4A, CDT1, SKA1, EZH2, DLGAP5, ZNF207, CCNA2, TUBA1A, TBCD, MAD2L1, CHEK1, RFWD3, ZWILCH, VRK1, NFIB, INCENP, SKA3, CCNF, CUL7, INO80, CKAP2, STIL, ORC1, CCND1, FANCD2, CENPH, CHMP3, TACC3, KIFC1, NUSAP1, SNX33, RMDN1, SAPCD2, SPRY1, RHOB, CDC6, SUN2, ANLN

Column: 41598_2025_18678_MOESM6_ESM.xlsx-Main-_7A-Unnamed_1
Genes (349): ZC3H7B, SORT1, BMP6, PDLIM7, CSRP1, NFKBIE, THRA, ADGRG6, ANOS1, PINK1, LRATD2, ID1, RNF144B, PVR, SETDB2, HS3ST3B1, MYL12B, SLC29A1, PEAR1, CISD1, EPHA2, GPR4, STK17B, HSH2D, ODAD2, OCIAD2, TXNDC5, CDH2, NMT2, ALDH1A1, TNFSF18, PTPRF, SLC30A3, IGFBP7, WDFY4, SACK1H, ADGRA3, LIPG, SLC35F2, NEDD9, TUBA8, KSR2, PDE3A, ZNF185, OTOGL, SLC43A2, CADM3, CALHM2, PDLIM3, ABTB1, BCAS3, SYNPO, EDN1, CCDC81, ETNK2, C1orf226, ITPR2, ANKRD50, TMEM63A, FRMD5, WDR45, SKIL, SH2D2A, AJUBA, CRISPLD1, PTPRB, WNT5B, SULT1B1, ANKRD18B, GPRC5A, HMGA2, HOXA3, EXT1, C14orf93, RGL3, PLEKHH3, TJP2, MAPRE2, TPCN1, OS9, GPR37, SRGN, STAT6, SHOX2, MLLT11, HEXA, TXNRD2, MXI1, ZNF175, PCMTD2, IQGAP2, HHIP, KIT, PAPSS2, SORBS2, IL33R, BPGM, HECW2, KCTD16, SOX4, P2RY2, DUSP23, KAT2B, FLT1, PREX2, ITGB8, EBF1, CCIN, FBLIM1, SMURF2, FNBP1, DENND4C, RARB, SH2B2, AKAP13, PROCR, SOBP, PFKP, PSTPIP2, SNX33, RGS5, CD79B, STYK1, PKP2, IGF2BP3, CDK19, TINAGL1, CAVIN2, RUNX3, AXIN2, GBX2, WDR81, IRX3, MOB3C, SDK1, RPS6KA2, TNIK, GLCE, CPPED1, FOXC2, ADRB1, RAC2, KRT7, CSF1, TMEM204, PDGFA, XPA, PAWR, WNT9A, ZC4H2, DKK1, SERPINB9, SPATS2, MAP7D3, PTPN1, HSPB8, ZNF704, KIAA1614, DRC10, EPB41L3, ENC1, FAXDC2, PPM1K, TBC1D8, MOV10L1, ATP8A2, BAMBI, IL6, PTPRM, PTGS2, EFEMP1, IFIT3, KSR1, IER3, ACAP3, GLIPR1, PCSK1, EDIL3, MLPH, EN1, ITPRIPL2, HDX, LNX2, IL13RA1, ITM2C, PNMA2, ADAMTS5, SHISA2, PTPRE, RGS11, NRG1, ZNF395, NFE2L3, BASP1, CLIC3, PPP1R3F, LOC102724428, CARD11, CCDC68, INHBA, SGK1, TNK2, PDLIM5, CLCN4, ALOX5AP, INSYN2B, NRK, SNAI1, CARD16, PDP1, ZNF280B, UST, HAS3, F2RL1, FAM171A1, GRB14, NID2, IFFO2, ZNF296, FAM162A, ADRA2A, UNC13D, ARMCX2, PLOD2, ANXA3, PARP10, MAN1C1, TRIM7, RADIL, BHLHE40, POLR3G, ITGB3, ZNF697, MEDAG, C1orf21, FOXD1, FHL2, FNDC3B, MB21D2, F2R, AHRR, CUEDC1, BMP4, DMRTA1, FGFR1, CLIP2, SPSB1, TOX, UBALD2, PKIA, YIPF5, ANGPTL4, ARHGEF5, JAG1, HTRA3, COQ8A, PTPRK, P3H2, ZFY, HTR1B, GATA6, PRDM1, EVA1C, SPOCK1, PPP1R13L, NR2F2, MINDY1, IL1A, SPOCD1, MCTP1, NF2, NDUFC1, MARVELD2, NTN4, YAP1, IPPK, TCP11L2, PRSS23, DENND1A, SFXN2, LYL1, UCHL3, ARHGDIB, ATP1B1, ADAMTSL5, PLEKHA6, PTK2B, EPS8, ZFP36, OSGIN2, MGARP, IL4I1, HES2, ABL2, SCARF2, ZNF446, NAB2, PITPNC1, PELI1, IDUA, TXNRD1, CDH24, MLIP, TNFSF15, CEND1, NR3C2, NDRG1, THY1, ENG, ART4, ESM1, A4GALT, SIK1, ZNF516, CCN2, PLSCR4, ISOC1, FZD4, NRCAM, BMERB1, ADM, HIVEP1, PLPP4, NOL4L, ANKDD1A, LYPD1, JPT1, SPAAR, ANKRD1, FSTL3, CBX7, MICAL2, SATB2, CD9, OSBPL5, PLXNA4, SERPINE1, TFAP2C, EFNA5, RND1, PCDHGB2, PTGER4, RNF121, PEX5, SLFN12, KRT80, USP18, PRKACB, NEDD4L
